Source: Rummagene, which extracts columns of genes from supplementary tables. Genes are given as human symbols even where the study used another organism, and not in the table's order.

Genes (13): KIR2DS3, KIR3DS1, KIR2DS5, KIR3DL2, KIR2DS4, KIR2DS1, KIR3DL1, KIR3DL3, KIR2DS2, KIR2DL4, KIR2DL3, KIR2DL2, KIR2DL1
Column: v1.xml-Table_I-Gene_name

Paper: PMC2825280
